Paper: PMC10844893
Gene lists read by software from the paper's tables and supplementary files (Rummagene). Names were converted to human gene symbols, whatever the organism studied; row order is not kept.

Column: CTM2-14-e1573-s006.xlsx-Sheet1-Unnamed_1
Genes (27): KDELR2, S100A6, MRM2, COA3, IMPA2, CAMK1D, GRB14, MMP15, NELL1, FGD6, IARS2, SSR2, NQO1, TRIM2, HSP90AA1, GSTA1, PLA2G10, IGFBP2, PRRC1, ILF2, SMPDL3B, KDELR3, TSPAN6, PYCR1, SPAG9, MIF, ESRP1
